Paper: PMC6420871
Gene lists read by software from the paper's tables and supplementary files (Rummagene). Names were converted to human gene symbols, whatever the organism studied; row order is not kept.

Column: v1.xml-Table_1-PARTNER_GENE
Genes (14): AGAP3 CUL1 EML4 ETV6 FGFR2 FGFR3 GEMIN5 GOPC LMNA MKRN1 NCOA4 SPTBN1 TPM3 TRIM24

Column: v1.xml-Table_1-KINASE_GENE
Genes (8): ALK BRAF MYH15 NTRK1 NTRK3 RET ROS1 STAB1
